Paper: PMC10828982
Source: Rummagene, which extracts columns of genes from supplementary tables. Genes are given as human symbols even where the study used another organism, and not in the table's order.

Column: mmr-29-03-13168.nxml-Table_I-Unnamed_0
Genes (19): ALK, APC, BRCA2, CDKN1B, ERBB2, IDH2, KRAS, MAP3K1, NOTCH4, NTRK2, NTRK3, PTEN, RAD50, RNF43, ROS1, RUNX1, SMO, STK11, TP53
